Source: Rummagene, which extracts columns of genes from supplementary tables. Genes are given as human symbols even where the study used another organism, and not in the table's order.

Genes (5): TTC12, FUCA1, IQGAP1, ZC2HC1C, THAP10
Column: 10020_2024_1049_MOESM1_ESM.xlsx-Table_S2-Unnamed_1

Genes (13): CTR9, LTBP2, ATOSB, CAB39, NTSR1, DRC10, TRIM21, RER1, ISG20, CRLS1, CUEDC1, CANT1, RIPK4
Column: 10020_2024_1049_MOESM1_ESM.xlsx-Table_S2-Unnamed_3

Genes (6): NDUFAF2, IL4R, PARD6A, LANCL1, RGS10, TRPC1
Column: 10020_2024_1049_MOESM1_ESM.xlsx-Table_S2-Unnamed_4

Genes (10): CGN, UGT8, RARRES1, GPR108, PRSS12, COXFA4L3, ISG20, SLC35A1, SAV1, PLCG2
Column: 10020_2024_1049_MOESM1_ESM.xlsx-Table_S2-Unnamed_5

Genes (8): FCHO2, S100A2, PLEKHA6, ENDOD1, FOS, PLBD1, BACH1, TRAM1
Column: 10020_2024_1049_MOESM1_ESM.xlsx-Table_S2-Unnamed_6

Genes (221): TMEM141, LSR, S100A14, NMU, TMEM92, CIAO2B, LFNG, CSTB, SLPI, WFDC3, PPP2R2C, UNC93B1, FXYD5, MET, DUOXA2, PITX1, NHERF2, FGFBP1, ACTN4, IQCE, CLDN4, UGT1A1, RUSC1, GJB3, CELSR1, WFDC2, DUSP7, CLIC1, FBXL6, TRIM29, DPP3, TAGLN2, SLC52A2, ARFRP1, CRYBG2, SERINC2, CLIC3, SLC4A11, GNA15, PRSS22, SMG7, INF2, COL17A1, SEPTIN9, ITGB4, CTTN, MROH6, MMEL1, B4GALNT3, ORMDL2, TSPAN17, PSCA, SIRT7, KLK6, PLCB3, KRT8, MDFI, ID1, PPL, IL20RB, TBL3, MBOAT2, GALE, SFN, SDC4, ITPR3, EPHA2, SH3BGRL3, PLXNB2, OVOL1, TLCD1, NECTIN4, BCL2L1, MUC4, NTF4, KRT17, DNTTIP1, BLVRB, PLAUR, EFNA4, ADGRF4, LRRC8A, ADAP1, TRADD, PKP3, B4GALT5, PRXL2B, GJB4, SMG5, NDRG1, SLCO4A1, CACNB1, JUP, ADORA2B, S100A11, NOP10, HMOX2, TMEM171, B3GNT3, KRT6C, RHOC, CMTM1, S100A16, TRAF4, EGLN3, FERMT1, PCDH1, CAMK2N1, ISG20, GDPD3, COX8A, MYEOV, PLEC, PIAS3, HK2, NOL4L, EFNA5, PYGB, TRIM47, PTTG1IP, RNPEPL1, EPS8L1, ZBED2, CDC42BPB, AK4, CALR, TNFRSF12A, STYK1, FUT5, COL7A1, SRCAP, CBLC, BAIAP2L1, SDC1, GET4, SYT8, PYCARD, SMOX, KRT6A, IGSF9, ARHGAP32, ITGB6, TTLL12, PRSS8, LRP5, GFUS, MGAT4B, KCNN4, IFNE, ENO2, SEMA7A, PRR5-ARHGAP8, HDAC1, PI3, C19orf33, ATG16L1, BAIAP2, XDH, RANGAP1, ARRDC1, TRIP10, ALS2CL, CEP170B, CDA, RPS6KA4, TTLL4, SUN1, FRMD5, TUBA4A, GSTP1, TBC1D2, FAM110A, AGRN, LEMD1, STX1A, LIF, GUK1, DNAJA4, CDR2L, RASSF7, ADAM8, SACK1H, CKLF, NPAS2, GIPC1, GJB5, TSPO, KRT16, WNT10A, TNIP1, BCAR1, CANT1, NAPRT, S100A3, EFNA1, ETHE1, SMAD3, APH1A, LAMA3, PHLDA2, SLC7A4, SCRIB, GALNT5, TNNI2, RHBDF1, IL1RN, CNNM4, AHNAK2, RBM42, SERPINB4, CAPN1, SSH3, BEAN1, PLEK2, BIK, CARD11, UBALD2, MFSD2A, S100A10, FXYD3, PADI1
Column: 10020_2024_1049_MOESM1_ESM.xlsx-Tabel_S3-Table_S3_Subtype-specific_up-regulated_genes

Genes (660): GNG2, TMIGD3, SNAI1, NFKBIA, KLF12, PIK3CG, IL17D, DKK3, ARID5A, FRMD6, GNA12, CCN4, FN1, CPQ, PLEKHO1, ARHGAP15, EBF1, PARVG, COL4A1, CD48, RFX5, MFAP4, BNC2, IRAG1, TRPV2, MAMDC2, CCR7, SLFN12, HABP4, FOLR2, TRIO, NIN, FPR3, ANKRD50, LSAMP, LRRC17, MNDA, LRRK2, RANBP9, NID2, CTDSP2, ST6GALNAC5, CUL1, EID1, DPYSL3, RUNX2, DDR2, WASF3, EDNRA, TMEM71, NCF2, AMOTL2, PCDH18, MAP3K3, BCL2A1, MCL1, PRR16, CD247, FAM124B, EOMES, SLC15A3, C1QC, NFIL3, GSDME, GPCPD1, GIMAP6, EVI2A, MOXD1, BACH2, KIT, CAVIN2, IRF8, CD83, PCOLCE, RGS1, LTBP2, SAMD3, NAV3, PARP15, RASGRP2, RAB23, OTULINL, FGF7, PXDC1, CHST1, DOK3, GFPT2, ITGB2, PITPNA, SULF2, CCL11, HECTD2, GIMAP7, EVI2B, FOXO1, PANX1, LXN, RILPL2, CST7, FAM168A, FAM110B, EGR1, TAGAP, DLC1, ITPRIP, RBFOX2, CSGALNACT2, LMCD1, NME8, TLR4, THBD, HOXB2, ANXA6, FLVCR2, MEF2C, MMRN1, SCUBE2, LPAR1, PDCD1LG2, BOC, ADAM12, CYYR1, MERTK, ZFPM2, FGF14, SESN3, DPEP2, MFSD1, CPVL, TBC1D1, ACKR1, DACT1, L3HYPDH, SDC2, PLCL2, ZEB2, RCN3, ADGRA2, IGF1, MMD, ALDH1A3, CPZ, DAB2, BCL2, DKK2, CAMK4, EMCN, DCLK1, TENM4, COPZ2, EPC2, BAG2, BHLHE22, ARHGAP30, NLRC4, CNPY4, C11orf96, CORO1A, CREB3L2, LRP1, ADARB1, CYP1B1, PID1, COL14A1, SLAMF1, DNM3, ENG, TNFAIP3, JAK2, PDGFRL, CLIP3, TMTC3, FYB1, CD300C, RAP2A, P2RY13, UBE2E2, TSC22D2, KLRB1, ADAP2, COL6A2, GPX7, PPT1, ELOVL5, MAP3K8, SLAMF8, LOXL3, CCL13, BST1, MMP2, ADAMTS18, SEMA3C, NCF4, MAP1A, KLRG1, ZYX, INPP4A, TEK, ANGPTL2, SDCBP, POSTN, FNBP1, CLEC1A, PCDHB7, CYP7B1, GNG11, NRP1, PALMD, P2RY12, JAML, POGLUT2, DUSP1, RAB32, FAM13C, CPXM1, RASAL3, SESN1, GLDN, BASP1, PIEZO2, DUSP22, BEND6, KCNK2, GLIPR2, MN1, CH25H, HLA-DQB2, LRRC8C, PTPN22, IL1R1, KBTBD8, TPST1, PRMT2, FZD1, TNFSF4, PELO, IL6ST, MCTP1, DPT, TNS2, MYCT1, EPB41L3, CTHRC1, STAT4, RPA2, COL5A1, CD1C, SEPTIN4, ARHGAP9, ANTXR1, MAP3K7CL, JAKMIP2, PTPRC, RHOJ, RGS7BP, CALD1, FBLN5, STX11, SEPTIN8, CNN3, IL16, ADGRD1, GBP5, CDO1, CRIM1, PDE1A, EHD3, NR4A3, ID3, IL18R1, TLL1, P2RY14, GPR171, NOD1, KCND2, GGTA1, GAS1, MEOX1, SEMA5A, SIGLEC9, HOXA2, LY96, CCL8, GASK1A, LCP2, ZNF423, C1orf162, WASF1, APBB1IP, C3AR1, PLA2G7, EPB41L2, PBX3, BTLA, FCER1A, CPXM2, LPL, FMO2, PLPP1, LATS2, FYN, C1QA, SNED1, RGS16, TLR1, ECM2, MRC2, MSANTD3-TMEFF1, CALHM2, TNFSF12, ZNF25, RCBTB2, NFATC1, TMEM109, SELP, HTRA1, RHOQ, PRG4, LY86, TRAF1, INHBA, JAM3, NPC2, EBF2, SMIM3, GZMK, TRPS1, P4HA3, CELF2, PODN, ASAP1, LOX, BTN3A3, RGS18, MDFIC, APOD, CLDND1, MAN1A1, CFD, TFEC, PPP3CB, TGFB1, HSD11B1, COL24A1, PI4K2A, GIMAP5, GAPT, LAPTM5, PXDN, MAF, LCP1, GPC6, CHSY3, FZD7, CDK2AP1, TRAF3IP3, NOTCH2, LRRC15, CALU, CRISPLD1, BMP2K, NEXN, CXCL13, MS4A7, FNDC1, CLIC4, A2M, L3MBTL3, PAQR3, TM6SF1, SLC9A9, OGN, CD163, S100B, TSPAN11, TBC1D9, CCR2, WDFY4, CMTM3, HMCN1, APBB2, HTR2B, ARID5B, MMP19, PDGFC, TRAK2, SIGLEC1, CHST11, MEX3B, EDIL3, CD52, FRZB, TMEM43, RNF166, CSGALNACT1, KLHL5, RARRES1, PTGFR, DDX5, TRIL, IL2RA, HLA-DPA1, ADCY3, SELE, NR3C1, CHST15, PTGS1, MAML2, HCFC2, SH3PXD2B, DIO2, CD37, ADAM22, UTRN, CXCL12, TGFB3, PDZRN3, TENM3, DCHS1, RAB31, EPHA3, EDNRB, CEP85L, COL8A1, JAZF1, PXK, EID3, PTGER2, TMEM45A, PAM, CSF1R, PCNX1, NIPSNAP3B, RSPO3, RAB11FIP2, CXCR6, CDH5, OMD, HLA-DQA2, GLI1, ENPEP, HGF, TXLNB, TDO2, NDN, CD69, CCL19, CD81, STK17A, DCLK2, WDR7, ECRG4, SEMA3A, SLC25A12, PZP, MEOX2, RAMP2, TNFSF13B, ST6GAL2, CD14, THSD7A, ABCA1, ZNF521, CZIB, HCK, CDH11, FLI1, LOXL1, TBCEL, IL10RA, TIMP3, GADD45A, SMAP2, SHISA3, GLI2, PIK3R1, PLCL1, HDC, RAB34, THEMIS2, PALLD, ADAMTS1, PLXNC1, EMILIN1, DOK6, COL5A2, PPFIA2, GAS7, PLA2G2A, SCN7A, SRGN, FBXL7, CXCR4, RGL1, ISCU, CSRNP2, RASGRF2, TGFBR1, STON1-GTF2A1L, ESAM, GPX3, CREM, ABI3BP, TMEM200A, LILRB1, PTGER3, TIGIT, STX12, HECW2, TNFAIP6, PNOC, FAM171B, VEGFC, CCDC102B, COL8A2, BICD2, SMAD7, IL33, FCGR2B, GIMAP8, CEP170, FBLN2, ENPP2, RSU1, NREP, LIPA, CPED1, ZFHX4, GTF2A1L, GPR183, LRRC70, SLA, CYTH3, TIPE2, TMEFF1, PLPP3, ROR2, FHL5, SELL, ENOX1, EGR2, EEIG2, CD93, UVRAG, PPP3CC, RNASE2, RNF180, ANKH, NUAK1, SFRP1, LHFPL2, BCL6B, MPEG1, CCN3, PTPN1, MRTFA, KCTD12, KLF9, RAB3IL1, FDCSP, NEDD4, RIC1, CALHM5, PLXND1, RECK, PEPD, RBMS1, RCSD1, LAP3, FGF10, NGFR, FAM20A, ITGBL1, NOX4, IGFBP4, SLIT3, COL15A1, SORCS2, CYTIP, PSAP, CD2, CYRIA, CD302, TRPC6, CLEC5A, MEDAG, ITGA9, NR2F2, RAI14, FZD4, MS4A14, PLEKHO2, CLMP, LGALS1, PLPPR4, XYLT1, ALOX5AP, PIM1, ZNF436, SERPINE1, TRAT1, CCL2, GIMAP4, ADPRH, DOCK2, CBLN4, CCR5, EPS15, RGS4, MARCHF1, CCN2, HLX, CMKLR1, ARHGAP31, TSHZ3, ADAMTS6, LGI2, NCAM2, UCP2, GAB2, MPDZ, NAGA, WIPF1, GUCY1B1, MAP1B, CD3D, ERG, ARHGAP20, TPP1, HEG1, CCN1, ATP2B1, TAGLN, MYO9B, IL7R, NCOA1, S1PR1, CILP, OLFML2B, MSRB3, GIMAP2, PLSCR3, TUBA1A, MS4A6A, ZCCHC24, TUBB6, GBP1, SAMSN1, SPMIP4, LY75-CD302, FCGR3B, SNAI2, ATP8B4, CDH13, SLC31A2, ZFP36, MDGA1, CDC42EP3, ISM1, MS4A2
Column: 10020_2024_1049_MOESM1_ESM.xlsx-Tabel_S3-Unnamed_1

Genes (277): ACSS1, UGT2B17, CA4, HABP2, SMPDL3B, SSTR1, MYBBP1A, LEFTY1, TFPI2, PPP1R1B, FRAS1, CFAP221, ADRA2A, SLC4A4, SWT1, ABCA5, FOLR1, GSTA2, ACADS, REG3A, ALKAL2, COMTD1, PCDHB5, RNF186, PKHD1, DDT, ZC2HC1C, ANXA9, NOMO1, SLC17A4, TMEM42, PRSS1, SERPINA4, PAK5, HS6ST1, A1CF, NME5, ALAD, KASH5, ERICH5, HSD17B8, GRB10, AGFG2, DNMT3B, FBXO21, ALDH1A1, DUSP16, FAM47E, INSR, ZNF704, STOX2, ANPEP, CRISP2, KCTD6, NRTN, GRAMD1C, RDH12, MBOAT4, ZDHHC2, CFAP70, DCAF11, AHCYL1, DACT2, DSCAML1, RAP1GAP2, RBP1, REG3G, CPA2, MFSD6L, DYNLRB2, DDTL, CELA3B, CTNND2, TMEM97, ADGRA3, CYP4V2, PDX1, COA3, CPEB3, ONECUT1, TC2N, PROX1, PDZK1, TAPT1, F11, RALYL, LIAT1, IGFALS, CHST4, KCNQ1, ENAM, C11orf52, UNC5CL, ACSM1, ZNF189, SORBS2, CLDN3, BEGAIN, PNLIP, CPA1, SLC25A21, TRAM1L1, SMDT1, MAP3K21, SERPINA6, SERPINA5, ERP27, CELA3A, NR3C2, UQCC5, SEC11C, VEPH1, DOK7, ZMYND12, PPP1R9A, GGTLC2, REG1A, TMEM37, EPB41L5, IGSF11, TDRD6, RBM11, RIC8B, FXYD6-FXYD2, CRYZ, MPPED2, HIP1R, ST8SIA3, CLYBL, ABCC6, PRSS3, CHRM3, CASR, NR1H4, PEBP1, KLKB1, CTRB2, IQGAP2, CYP39A1, ADARB2, LZTS3, NR0B2, CPB1, SHTN1, LRRC75B, PAH, MUC15, CFAP91, GATM, SERPINA3, KCNK5, GSTA5, PATZ1, FAM171A1, DDC, CLPS, NIPAL2, ENTREP2, UNC119B, SCN9A, TMEM205, FAM110C, CFTR, STXBP6, RAP1GAP, AQP11, EPHX2, SLAIN1, FXYD2, ISYNA1, PACSIN2, COQ8A, DNAAF19, KCNJ15, SLC5A9, CELA2B, PDGFD, HDAC11, KCNJ16, MAGI1, RAB17, PALM3, HPN, DNAH12, UGT2B11, KLK1, CTRB1, AMY1B, UGT2A3, GGT1, KIF12, SLC37A4, AUH, NTN4, TENT5C, SLC44A3, BSPRY, KLHDC9, GLIS3, FAM13A, SATB1, SLC28A3, PTP4A1, TCEA3, CITED4, ADORA1, RIC3, DNAJC12, VTCN1, PLD1, ECHDC3, IDNK, IL22RA1, NSUN7, XBP1, KIRREL2, UGT2B7, EFCAB6, AMY1C, IL20RA, LOC102724197, GC, C2CD4B, PRDM16, GIPC2, IL17RB, FAM187A, LYPD6, PALS2, RNF182, CLUL1, ATP13A4, HHEX, ACAA1, OARD1, SEMA6A, TEX9, REG1B, CUZD1, FGFR3, AMBP, ACOX3, GLRB, C4BPA, DZIP1, PLEKHB1, GSTA1, PHYHD1, LGALS2, C6, ACSM3, SFRP5, FAIM, TUSC3, GHRL, EXOC6, SIRT4, TRPV6, TMEM25, PLA2G1B, CTTNBP2, SOWAHA, KCTD16, STX18, LIPC, UGT2B15, MNX1, AMY1A, ZNF433, C1orf115, USP44, APOBEC2, ASRGL1, SLC38A11, WLS, ABHD12, CLDN10
Column: 10020_2024_1049_MOESM1_ESM.xlsx-Tabel_S3-Unnamed_2

Paper: PMC11837470
